Paper: PMC5792246
Source: Rummagene, which extracts columns of genes from supplementary tables. Genes are given as human symbols even where the study used another organism, and not in the table's order.

Column: main.nxml--Gene_symbol
Caption: quantitative PCR determination of expression of the restricted list of 11 remodeling genes (see **Table II**)  Remodeling gene set used for the characterization of BAL cell profiling∗CHI3L1COL6A2FN1IGF1IGFBP2MMP7MMP9MMP12PDGFDSPP1THBS1
Genes (11): CHI3L1, COL6A2, FN1, IGF1, IGFBP2, MMP12, MMP7, MMP9, PDGFD, SPP1, THBS1
